Paper: PMC7060240
Source: Rummagene, which extracts columns of genes from supplementary tables. Genes are given as human symbols even where the study used another organism, and not in the table's order.

Column: 41467_2020_15094_MOESM6_ESM.xlsx-Sheet1-Supplementary_Data_file_3_-_Pan_cancer_driver_genes
Caption: Supplementary Data 3
Genes (199): ABL1 ACVR1B ACVR2A AJUBA AKT1 ALK AMER1 APC AR ARAF ARHGAP35 ARID1A ARID2 ASXL1 ASXL2 ATF7IP ATM ATR ATRX ATXN3 AXIN1 AXIN2 B2M BAP1 BCL2 BCOR BRAF BRCA1 BRCA2 BRD7 CACNA1A CASP8 CBFB CCND1 CDH1 CDK12 CDK4 CDKN1A CDKN1B CDKN2A CDKN2C CHD3 CHD4 CHD8 CHEK2 CIC CNOT9 CREBBP CTCF CTNNB1 CTNND1 CUL1 CUL3 DAZAP1 DDX3X DNMT3A EEF1A1 EGFR EGR3 EIF1AX ELF3 EP300 EPHA2 EPHA3 ERBB2 ERBB3 ERCC2 ESR1 FAT1 FBXW7 FGFR1 FGFR2 FGFR3 FOXA1 FOXA2 FUBP1 GATA3 GNA11 GNAQ GPS2 GRIN2D GTF2I H1-2 H3-3A H3-5 HGF HLA-A HLA-B HRAS IDH1 IDH2 IL7R INPPL1 IRF2 IRF6 JAK1 JAK2 JAK3 KANSL1 KDM5C KDM6A KEAP1 KIT KLF5 KMT2A KMT2B KMT2C KMT2D KRAS KRT222 LEMD2 MACF1 MAP2K1 MAP2K4 MAP3K1 MAPK1 MGA MGMT MLH1 MSH2 MSH3 MTOR MYC NCOR1 NF1 NF2 NFE2L2 NIPBL NOTCH1 NOTCH2 NRAS NSD1 PAX5 PBRM1 PCBP1 PGR PIK3CA PIK3CB PIK3CG PIK3R1 PIK3R2 PLXNB2 PMS1 PMS2 POLE POLQ PPP2R1A PSIP1 PTCH1 PTEN PTMA PTPN11 PTPRC RAC1 RAF1 RARA RASA1 RB1 RBM10 RHEB RHOA RNF111 RNF43 RPL22 RPL5 RUNX1 SCAF4 SETBP1 SETD2 SF1 SF3B1 SIN3A SMAD2 SMAD4 SMARCA1 SMARCA4 SOS1 SOX17 SOX9 SPOP STAG2 STK11 TBL1XR1 TBX3 TCF12 TGFBR2 THRAP3 TLR4 TP53 TRAF3 TSC1 U2AF1 UNCX USP9X VHL WT1 ZC3H12A ZFP36L2 ZNF750

Column: 41467_2020_15094_MOESM5_ESM.xlsx-Sheet1-Supplementary_data_file_2_-_gene_grouping_into_DNA_damage_response_pathways
Caption: Supplementary Data 2
Genes (739): AATF ABL1 ABRAXAS1 ACD ACTL6A ACTR5 ACTR8 AEN AKT1 ALKBH1 ALKBH2 ALKBH3 ALKBH7 ALKBH8 ANKRD1 APBB1 APC APEX1 APEX2 APLF APTX AQR ARID3A ASCC1 ASCC2 ASCC3 ASF1A ASH2L ASTE1 ATAD5 ATF2 ATM ATMIN ATP23 ATR ATRIP ATRX ATXN3 AURKA AXIN2 BABAM1 BABAM2 BACH1 BAD BAG6 BAK1 BARD1 BATF BAX BAZ1B BBC3 BCCIP BCL2 BCL2A1 BCL2L1 BCL2L10 BCL2L11 BCL2L12 BCL2L2 BCL3 BCL6 BCLAF1 BID BLM BOK BRAT1 BRCA1 BRCA2 BRCC3 BRD4 BRIP1 BRSK1 BTG2 CARM1 CASP2 CASP3 CASP9 CBX8 CCDC13 CCNA2 CCNB1 CCND1 CCNH CCNK CCNO CD44 CD74 CDC14B CDC25C CDC45 CDC5L CDC7 CDCA5 CDK1 CDK2 CDK3 CDK5RAP3 CDK7 CDK9 CDKN1A CDKN1B CDKN2A CDKN2AIP CDKN2D CEBPG CEP164 CEP63 CETN2 CHAF1A CHAF1B CHCHD6 CHD1L CHD2 CHEK1 CHEK2 CHRAC1 CHRNA4 CIB1 CIDEB CINP CLOCK CLSPN CLU CNOT1 CNOT10 CNOT12 CNOT2 CNOT3 CNOT4 CNOT6 CNOT6L CNOT7 CNOT8 CNOT9 COPS2 COPS3 COPS4 COPS5 COPS6 COPS7A COPS7B COPS8 CPAP CRADD CREBBP CRIP1 CRY1 CRY2 CSNK1D CSNK1E CTC1 CTLA4 CUL4A CUL4B CXCL12 DCLRE1A DCLRE1B DCLRE1C DCPH1 DDB1 DDB2 DDIT3 DDIT4 DDX1 DDX39A DDX39B DDX5 DEK DGKZ DMAP1 DMC1 DNA2 DNAJA1 DTL DTX3L DYRK1A DYRK2 E2F1 E2F4 E2F7 EEF1E1 EEPD1 EGFR EGLN3 EID3 ELL3 EME1 EME2 EMSY ENDOV EP300 EPC2 EPHA2 ERCC1 ERCC2 ERCC3 ERCC4 ERCC5 ERCC6 ERCC8 ESCO2 EXD2 EXO1 EYA1 EYA2 EYA3 EYA4 FAAP100 FAAP20 FAAP24 FAN1 FANCA FANCB FANCC FANCD2 FANCE FANCF FANCG FANCI FANCL FANCM FBH1 FBXO31 FBXO45 FBXO6 FBXW7 FEM1B FEN1 FGF10 FIGN FIGNL1 FMN2 FNIP2 FOXM1 FOXN3 FOXO1 FOXO3 FOXO4 FTO FZR1 GADD45A GEN1 GGN GIGYF2 GINS2 GINS4 GML GNL1 GPS1 GRB2 GTF2H1 GTF2H2 GTF2H2C GTF2H3 GTF2H4 GTF2H5 GTSE1 H2AC25 H2AX H3-4 H4C1 H4C11 H4C12 H4C13 H4C16 H4C2 H4C3 H4C4 H4C5 H4C6 H4C8 H4C9 HELB HELQ HERC2 HIC1 HINFP HIPK1 HIPK2 HLTF HMGA1 HMGA2 HMGB1 HMGB2 HMGN1 HMOX1 HNRNPK HSPA1A HTRA2 HUS1 HUS1B HUWE1 IER3 IFI16 IGHMBP2 IKBKE IKBKG IMMP2L ING2 ING4 INO80 INO80B INO80C INO80D INO80E INTS3 INTS7 IRF3 IRF7 ISG15 ISY1 JMY KASH5 KAT5 KDM1A KDM2A KDM4D KIF22 KIN KMT5A LIG1 LIG3 LIG4 LYN MACROD1 MACROD2 MAD2L2 MAEL MAP2K6 MAPK1 MAPK12 MAPK14 MAPK3 MAPKAPK2 MARF1 MASTL MBD4 MC1R MCL1 MCM10 MCM7 MCM8 MCM9 MCRS1 MCTS1 MDC1 MDM2 MDM4 MEN1 MGMT MICA MIF MLH1 MLH3 MMS19 MMS22L MNAT1 MNDA MOAP1 MORF4L1 MORF4L2 MPG MRE11 MRPS11 MRPS26 MRPS35 MRPS9 MSH2 MSH3 MSH4 MSH5 MSH6 MSX1 MTA1 MTOR MUC1 MUS81 MUTYH MYC MYO6 NACC2 NBN NCOA6 NDRG1 NEIL1 NEIL2 NEIL3 NEK11 NEK4 NEK6 NFATC2 NFATC4 NFRKB NHEJ1 NIPBL NKX3-1 NONO NPAS2 NPLOC4 NPM1 NSD2 NSMCE1 NSMCE2 NSMCE3 NSMCE4A NTHL1 NUAK1 NUDT1 NUDT16 NUPR1 OGG1 OTUB1 PALB2 PARP1 PARP2 PARP3 PARP4 PARP9 PAXIP1 PAXX PCBP4 PCLAF PCNA PEA15 PGAP2 PHF1 PHF21A PHLDA3 PIAS4 PIDD1 PIF1 PIK3R1 PLA2R1 PLAGL1 PLK1 PLK2 PLK3 PLK5 PMAIP1 PML PMS1 PMS2 PNKP POLA1 POLB POLD1 POLD2 POLD3 POLD4 POLE POLE2 POLE3 POLE4 POLG POLG2 POLH POLI POLK POLL POLM POLN POLQ POLR2A POLR2B POLR2C POLR2D POLR2E POLR2F POLR2G POLR2H POLR2I POLR2J POLR2K POLR2L PPIE PPP1R15A PPP2R5C PPP4C PPP4R2 PPP5C PRKCD PRKCG PRKDC PRMT1 PRMT6 PRPF19 PSEN1 PSMD10 PSMD14 PSME4 PTPN11 PTTG1 PTTG1IP PYCARD RAD1 RAD17 RAD18 RAD21 RAD21L1 RAD23A RAD23B RAD50 RAD51 RAD51AP1 RAD51B RAD51C RAD51D RAD52 RAD54B RAD54L RAD9A RAD9B RASSF1 RBBP5 RBBP6 RBBP8 RBL2 RBM14 RBM38 RBX1 RCHY1 RCOR1 REC8 RECQL RECQL4 RECQL5 REV1 REV3L RFC1 RFC2 RFC3 RFC4 RFC5 RFWD3 RIF1 RINT1 RMI1 RMI2 RNASEH2A RNASEH2B RNF111 RNF138 RNF168 RNF169 RNF8 RPA1 RPA2 RPA3 RPA4 RPAIN RPS27A RPS27L RPS3 RPS6KA6 RRM2B RTEL1 RUVBL1 RUVBL2 SENP2 SESN1 SETD2 SETD7 SETMAR SETX SFN SFPQ SFR1 SFRP2 SGK1 SHISA5 SHPRH SIRT1 SIRT4 SIRT6 SKIL SLC30A9 SLF1 SLF2 SLX1A SLX1B SLX4 SMARCA5 SMARCAD1 SMARCAL1 SMARCB1 SMC1A SMC3 SMC5 SMC6 SMG1 SMUG1 SMYD2 SNAI1 SNAI2 SNW1 SOX4 SP100 SPATA18 SPATA22 SPDYA SPRED1 SPRED2 SSRP1 STK11 STUB1 STXBP4 SUMO1 SUMO2 SUMO3 SUPT16H SUSD6 SUV39H1 SWI5 SYCP1 SYF2 TAF1 TAF9 TAF9B TAOK1 TAOK2 TAOK3 TCEA1 TDG TDP1 TDP2 TENT4A TERF2 TERF2IP TEX12 TEX15 TFAP4 TFDP1 TFDP2 TFDP3 TFIP11 TFPT THOC1 THOC5 TIGAR TIMELESS TIPIN TIPRL TLK1 TLK2 TMEM109 TMEM161A TNF TNFRSF1A TNFRSF1B TNP1 TONSL TOP2A TOP3A TOPBP1 TOPORS TP53 TP53BP1 TP63 TP73 TPT1 TREX1 TREX2 TRIAP1 TRIM25 TRIM28 TRIM32 TRIP12 TRIP13 TRRAP TTC5 TWIST1 UBA1 UBA52 UBA7 UBB UBC UBE2A UBE2B UBE2D3 UBE2E2 UBE2F UBE2I UBE2L6 UBE2N UBE2NL UBE2T UBE2U UBE2V1 UBE2V2 UBE2W UBR5 UCHL5 UFD1 UHRF1 UIMC1 UNG UPF1 USP1 USP10 USP16 USP28 USP3 USP43 USP45 USP47 USP7 UVRAG VAV3 VCP WAC WDR33 WDR48 WDR76 WNT1 WRN WRNIP1 XAB2 XIAP XPA XPC XRCC1 XRCC2 XRCC3 XRCC4 XRCC5 XRCC6 YAP1 YY1 ZBTB1 ZBTB32 ZBTB38 ZBTB4 ZBTB40 ZFYVE26 ZMAT3 ZNF385A ZNF830 ZRANB3 ZSWIM7

Column: 41467_2020_15094_MOESM7_ESM.xlsx-Sheet1-Unnamed_1
Caption: Supplementary Data 4
Genes (72): ABL1 AEN APEX1 BAD BAK1 BARD1 BCL2 BCL2L1 BCL3 BRCA1 BRCA2 BRCC3 CHD1L CHEK2 DDB2 EPC2 ERCC1 ERCC2 ERCC3 ERCC4 ERCC5 ERCC6 GTF2H4 H4C6 HMGA1 HMGB1 ING2 LIG1 MAEL MBD4 MCL1 MLH1 MLH3 MSH2 MSH3 MSH4 MSH6 MUC1 MUTYH NHEJ1 NTHL1 PARP1 PARP2 PARP3 PCNA PML PMS1 PMS2 POLB POLD2 POLE2 POLE3 POLR2D POLR2J RAD18 RAD23B RAD51 RAD54L RAD9B SFR1 SIRT1 SMC1A SMUG1 SUMO2 SWI5 TOPORS TP53 TP63 XPA XRCC1 XRCC2 XRCC6
